Paper: PMC13755765
Gene lists read by software from the paper's tables and supplementary files (Rummagene). Names were converted to human gene symbols, whatever the organism studied; row order is not kept.

Column: ADVS-9999-e78385-s001.docx-1-Antibody
Genes (17): CD86 IL7R GPNMB GZMB KLRC1 TREM2 PTPRC MRC1 CD3E CD8A KLRC2 FCGR3B NCAM1 CD163 CD4 CD14 CD68
